Paper: PMC10957469
Gene lists read by software from the paper's tables and supplementary files (Rummagene). Names were converted to human gene symbols, whatever the organism studied; row order is not kept.

Column: 41591_2024_2805_MOESM8_ESM.xlsx-SD_EDFig2c-Source_Data_Extended_Data_Figure_2d
Genes (56): BCAT1, HSPA8, NOP56, NXT2, HSP90AA1, APEX1, CDK4, HSP90AB1, HNRNPD, CDK11B, SCARB1, DNAJB1, ENO1, CCT3, RCC1, MNT, YWHAE, PPIF, POLR2F, PIAS1, EIF4E, HSPD1, DNPH1, FKBP4, MSH2, CCNB1, RPL32, LDHB, MGST1, CAD, KAT2B, HSPE1, TRAP1, EFTUD2, RUVBL2, DNAJA3, TFAM, C1QBP, NPM1, PGK1, LDHA, RRP9, PFKM, RPS19, TSPO, EIF5, METAP2, SRM, NME1, NUCLEOLIN, DDX18, HSPH1, EPRS1, EIF3B, EI24, RPL3

Column: 41591_2024_2805_MOESM8_ESM.xlsx-SD_EDFig2d-Source_Data_Extended_Data_Figure_2d
Genes (179): FAM120A, DEK, NHP2, NOP56, PPM1G, PHB2, MAD2L1, YWHAQ, CLNS1A, RRP9, CCT2, HDGF, RFC4, G3BP1, CUL1, SSB, EIF3D, RUVBL2, UBA2, RANBP1, HDDC2, AIMP2, RPS3, PSMD3, MRPL23, HNRNPD, RRM1, ACP1, RPS10, EIF3B, FBL, EIF4H, STARD7, MRPL9, EIF2S2, VDAC1, SF3B3, SNRPA1, PCBP1, SNRPA, ORC2, SRSF1, C1QBP, NOLC1, CCNA2, LSM2, EIF4E, RPLP0, HNRNPU, SNRPB2, NAP1L1, CDK2, NOP16, ERH, RSL1D1, MCM5, XPOT, PPIA, IMPDH2, SRSF7, APEX1, TFDP1, SF3A1, TXNL4A, MCM2, PSMC6, PSMD14, SRSF2, MRPS18B, POLD2, CCT4, XRCC6, XPO1, MYC, PSMA2, PSMA4, VBP1, RAN, DDX18, PWP1, PSMA7, HNRNPA1, COX5A, PABPC4, EIF4A1, CDC45, PRDX4, RPS6, CAD, CCT5, RNPS1, NCBP2, PCNA, TUFM, SRM, RPL14, SSBP1, VDAC3, EXOSC7, PRDX3, CYC1, HSP90AB1, PRPF31, HDAC2, RPS5, SERBP1, ILF2, POLE3, HSPE1, GSPT1, TRIM28, CCT7, YWHAE, EIF2S1, CANX, SMARCC1, HNRNPA2B1, HNRNPC, SNRPD1, RPL18, COPS5, NCBP1, PABPC1, RPL6, PSMB3, PSMD1, NPM1, GLO1, LDHA, RAD23B, HSPD1, PRPS2, TRA2B, SNRPD3, GNL3, SRPK1, CNBP, CCT3, CDC20, SYNCRIP, SNRPD2, KPNB1, PGK1, IFRD1, SRSF3, DHX15, TARDBP, PSMC4, BUB3, PSMD7, PSMA6, MCM4, RPL22, ABCE1, SLC25A3, DDX21, NME1, RPS2, PSMA1, MCM7, PSMD8, PA2G4, TCP1, NDUFAB1, EIF4G2, HNRNPR, RACK1, GOT2, MCM6, PSMB2, HNRNPA3, TYMS, CDK4, DUT, EEF1B2, ETF1, CSTF2, CBX3, AP3S1
